Gene lists read by software from the paper's tables and supplementary files (Rummagene). Names were converted to human gene symbols, whatever the organism studied; row order is not kept.

Genes (15): GEMIN6, HNRNPA2B1, SRSF10, SRSF1, SRSF3, PCBP1, HNRNPH1, POLR2E, HNRNPH3, MBNL1, YTHDC1, CSTF3, SCAF11, POLR2J, DDX39B
Column: ijms-16-23463.nxml--Gene_Symbol
Caption: muscleblind-like splicing regulator 1, and 15 genes present in three out of five clusters (**Table 3**)  The 17 splice-regulatory genes found dysregulated in at least three MS datasets enriched for the gene-ontology category “nuclear mRNA splicing”CELF1/CUGBP1MBNL1CSTF3SRSF10GEMIN6HNRNPA2B1HNRNPH1HNRNPH3DDX39BPCBP1POLR2EPOLR2JRPL36AP51SRSF1SCAF11SRSF3YTHDC1

Paper: PMC4632709
